Paper: PMC11445139
Source: Rummagene, which extracts columns of genes from supplementary tables. Genes are given as human symbols even where the study used another organism, and not in the table's order.

Column: fgene-15-1447872.nxml-TABLE_2-Gene
Genes (6): ALB ALOX15 CDKN1A PTK2 TNFSF10 TTN

Column: Table1.XLSX-Table_S1-Supplementary_table_S1_817_OS-related_genes_with_a_relevance_score_7_obtained_from_Genecards
Genes (812): AARS2 ABCA1 ABCB1 ABCC1 ABCD1 ABL1 ACAD9 ACADL ACADM ACADS ACADVL ACE ACHE ACO1 ACO2 ACOX1 ACOX2 ACP1 ACTA1 ADCY5 ADCYAP1 ADH5 ADH7 ADIPOQ ADM ADPRS ADRB1 ADRB2 AGER AGRN AGT AGTR1 AHR AHSP AIFM1 AKAP9 AKR1A1 AKR1B1 AKR1C1 AKR1C3 AKT1 ALAD ALB ALDH1A1 ALDH2 ALDH3A1 ALDH3A2 ALDH9A1 ALKBH1 ALOX12 ALOX15 ALOX5 ALPP AMBP ANK2 ANXA5 AOC3 AOX1 APAF1 APEX1 APOA1 APOB APOE APOH APP AR ARG1 ARG2 AS3MT ASL ASS1 ATF2 ATF3 ATF4 ATF6 ATM ATP1A3 ATP2A2 ATP5F1A ATP5F1E ATP5MK ATR BACE1 BAD BAK1 BAX BCHE BCKDHB BCL2 BCL2L1 BCL2L11 BDKRB2 BDNF BLVRB BMP2 BMP6 BRCA1 BRCA2 C1QBP C2orf69 C9orf72 CACNA1C CACNA1S CALCA CALM1 CALM2 CALM3 CALR CAMK2G CAPN3 CARS2 CASP1 CASP2 CASP3 CASP4 CASP7 CASP8 CASP9 CASQ2 CAT CAV1 CAV3 CBS CCL11 CCL2 CCL3 CCL5 CCN2 CCND1 CD36 CD40 CDC42 CDK2 CDK5 CDKN1A CDKN1B CDKN2A CDKN3 CEBPB CFTR CHAT CHCHD2 CHEK1 CHKA CHUK CLEC4A CLU CNR1 COA8 COMT COX4I1 COX5A COX6B1 CP CPOX CPT1A CPT1B CPT2 CRAT CREB1 CREB3 CREBBP CRH CRHR1 CRHR2 CRP CRYAA CRYAB CS CSF1 CTNNB1 CTSB CTSD CUL3 CXCL1 CXCL8 CYB5R3 CYBA CYBB CYC1 CYCS CYGB CYP11A1 CYP11B2 CYP17A1 CYP19A1 CYP1A1 CYP1A2 CYP1B1 CYP24A1 CYP27A1 CYP2A6 CYP2B6 CYP2C19 CYP2C8 CYP2C9 CYP2D6 CYP2E1 CYP2J2 CYP3A4 CYP3A5 CYP3A7 CYP4A11 CYP4F2 DAXX DBH DDAH1 DDAH2 DDIT3 DDX3X DECR1 DHCR24 DLD DMD DNAH8 DNM1L DNM2 DNMT1 DRD2 DSP DSPP DUOX2 DUSP1 DUSP19 DYNLL1 DYRK3 E2F1 EARS2 ECHS1 EDN1 EDNRA EEF1A1 EGF EGFR EGR1 EHHADH EIF2AK1 EIF2AK2 EIF2AK3 EIF2AK4 EIF2B5 EIF2S1 EIF4E EIF4G1 ELAC2 ELANE ELAVL1 ELN EME2 ENDOG EP300 EPHX1 EPHX2 EPO EPRS1 EPX ERCC6 ERCC8 ERN1 ERO1A ESR1 ETFA ETFB ETFDH F2 F5 F8 FAAH FAM120A FANCD2 FARS2 FAS FASLG FASTKD2 FDXR FGF2 FH FKBP4 FKBP5 FLT1 FMO1 FMO2 FMO3 FMO4 FMR1 FN1 FOS FOXO1 FOXO3 FOXO4 FTO FXN G3BP1 G3BP2 G6PD GADD45A GAPDH GATB GATC GBA1 GCDH GCH1 GCLC GCLM GDF15 GFER GFM1 GFM2 GGT1 GHRL GJA1 GLA GLO1 GLRX GLRX2 GLUD1 GLUL GPT GPX1 GPX2 GPX3 GPX4 GPX7 GPX8 GRB2 GSK3B GSR GSS GSTA1 GSTA2 GSTA4 GSTM1 GSTM2 GSTM3 GSTO1 GSTP1 GSTT1 GTPBP3 GUCY1A1 GUCY1A2 GUCY1B1 H6PD HADH HADHA HADHB HAO1 HBA1 HBB HBG2 HDAC2 HERPUD1 HFE HIF1A HMGB1 HMGCR HMOX1 HMOX2 HP HRAS HSD17B10 HSD17B4 HSF1 HSP90AA1 HSP90AB1 HSP90B1 HSPA1A HSPA1B HSPA4 HSPA5 HSPA8 HSPA9 HSPB1 HSPD1 HTR2A HTRA2 HTT HYOU1 ICAM1 IDH1 IDO1 IFNG IGF1 IGF1R IGF2BP1 IKBKB IKBKG IL10 IL13 IL17A IL18 IL1A IL1B IL1R1 IL1RN IL2 IL4 IL6 INS INSR IRS1 ISCU ITGAM ITGB1 ITPR1 JAK2 JUN JUNB KCNE1 KCNE2 KCNH2 KCNJ5 KCNMA1 KCNQ1 KDR KEAP1 KLF2 KNG1 KRAS KRIT1 LEP LIAS LMNA LONP1 LOX LPO LRRK2 LTF LYRM4 MANF MAOA MAOB MAP2K1 MAP2K2 MAP2K3 MAP2K4 MAP2K6 MAP2K7 MAP3K1 MAP3K5 MAP3K7 MAPK1 MAPK10 MAPK11 MAPK12 MAPK13 MAPK14 MAPK3 MAPK8 MAPK8IP1 MAPK9 MAPKAP1 MAPKAPK2 MAPKAPK3 MAPT MB MCL1 MDH2 MDM2 MGST1 MICB MICOS13 MIEF2 MIF MIPEP MMP1 MMP2 MMP3 MMP9 MPO MRPL12 MRPL3 MRPL44 MRPS14 MRPS16 MRPS2 MRPS22 MRPS23 MRPS25 MRPS28 MRPS34 MRPS7 MSR1 MSRA MSRB1 MSRB2 MSRB3 MT-ATP6 MT-CO1 MT-CO2 MT-CO3 MT-CYB MT-ND1 MT-ND3 MT-ND4 MT-ND5 MTFMT MTHFR MTO1 MTOR MTR MTRFR MUC1 MUTYH MYC MYH7 MYLK NAMPT NCF1 NCF2 NDRG1 NDUFA1 NDUFA10 NDUFA6 NDUFA8 NDUFA9 NDUFB10 NDUFB8 NDUFB9 NDUFC2 NDUFS1 NDUFS2 NDUFS3 NDUFS4 NDUFS6 NDUFS7 NDUFS8 NDUFV1 NDUFV2 NEIL1 NFE2L1 NFE2L2 NFKB1 NFKBIA NFS1 NGB NGF NLRP3 NOA1 NOD2 NOL3 NOS1 NOS1AP NOS2 NOS3 NOSIP NOSTRIN NOTCH1 NOTCH3 NOX1 NOX4 NPM1 NPPA NPPB NPY NQO1 NR2C2 NR3C1 NR3C2 NRF1 NTHL1 NUDT1 ODC1 OGDH OGG1 OLR1 OPRM1 OSER1 OSGIN1 OSGIN2 OXR1 OXSR1 OXT OXTR P4HB PAH PARG PARK7 PARP1 PC PCNA PDE5A PDHA1 PDIA2 PDIA3 PDLIM4 PECAM1 PGD PIEZO1 PIK3CA PIK3CG PIK3R1 PINK1 PLA2G2A PLA2G4A PLA2G6 PLA2G7 PLAT PLAU PLCG1 PLCG2 PLG PNPT1 POLG POLR1C POLRMT POMC PON1 PON2 POR PPARA PPARD PPARG PPARGC1A PPIA PPIF PPOX PPP1R15A PRDX1 PRDX2 PRDX3 PRDX4 PRDX5 PRDX6 PRKAA1 PRKAA2 PRKAB1 PRKCA PRKCB PRKCD PRKCG PRKCZ PRKD1 PRKD2 PRKG1 PRKN PRL PRNP PRODH PRORP PSEN1 PTCD3 PTEN PTGIS PTGS1 PTGS2 PTK2 PTK2B PTPN1 PTPN11 PTPN3 PTS PXN QDPR QRSL1 RAC1 RAC2 RAF1 RARA RB1 RCAN1 RELA REN RETN RHOA RORA RPA1 RPS27A RPS6KA4 RPS6KA5 RPTOR RXRA RYR1 RYR2 S100A8 S100A9 S100B SCARA3 SCARB1 SCN4A SCN4B SCN5A SCP2 SDHA SDHAF1 SDHB SDHC SDHD SELE SELENON SELP SERP1 SERPINA1 SERPINE1 SERPINF1 SESN1 SESN2 SETD2 SFXN4 SGCB SGK1 SHC1 SIRT1 SIRT2 SIRT3 SLC17A5 SLC18A3 SLC1A3 SLC22A5 SLC25A1 SLC25A20 SLC25A4 SLC2A1 SLC4A1 SLC6A3 SLC6A4 SLC8A1 SMAD2 SMAD3 SMPD1 SNAP25 SNCA SNTA1 SOD1 SOD2 SOD3 SP1 SQSTM1 SRC SRXN1 SST STAT1 STAT3 STIP1 STK24 STK25 STK4 STUB1 SUOX SYK TAC1 TACR1 TARDBP TARS2 TERT TF TFRC TG TGFB1 TGFB2 TH THBD THBS1 TIA1 TIMM22 TIMP1 TLR2 TLR4 TLR9 TMEM161A TNF TNFRSF1A TNFRSF1B TNFSF10 TP53 TP53INP1 TPD52 TPH1 TPO TRAF2 TRAF6 TRDN TREM2 TRMT10C TRPA1 TRPM2 TRPV1 TRPV4 TSFM TSPO TTN TUFM TXN TXN2 TXNIP TXNRD1 TXNRD2 TYR UCP1 UCP2 UCP3 UGT1A1 UGT1A6 UQCRFS1 UQCRQ VARS1 VARS2 VCAM1 VCP VDAC1 VDR VEGFA VHL VIM VIP VWF XBP1 XDH XIAP XRCC1 YARS2 ZFAND1 ZFP36

Column: Table1.XLSX-Table_S2-Unnamed_2
Genes (158): ACADVL ADIPOQ ADRB1 AGER AHR AKR1B1 AKT1 ALOX15 ALPP APOB ARG2 ASL BCL2 BMP6 CACNA1S CALCA CALM3 CASP7 CASP9 CASQ2 CAV1 CBS CCND1 CD40 CDKN1A CDKN3 CHCHD2 CLU CNR1 COMT CPT1B CPT2 CREBBP CRHR1 CRYAA CYGB CYP17A1 CYP1B1 CYP27A1 CYP2D6 CYP3A5 DBH DDAH1 DRD2 ECHS1 EDNRA EEF1A1 EGR1 EIF2AK1 EIF2AK4 EIF2B5 ELN ERCC6 ESR1 F2 F5 FGF2 FMO1 FN1 FTO FXN GADD45A GLO1 GLUL GPT GPX4 GPX7 GSTA1 GSTA2 GSTM2 HADHA HMOX1 HSP90AA1 IGF1R IGF2BP1 IL1A IL6 INSR ITPR1 JAK2 KCNH2 KCNMA1 KCNQ1 KRAS LMNA LTF MAP2K2 MAP2K3 MAPK11 MAPK3 MAPT MCL1 MGST1 MIF MTO1 MTR NCF2 NDUFA6 NDUFV2 NFE2L1 NFKB1 NLRP3 NOS2 NOS3 NPY NTHL1 ODC1 OGDH OPRM1 OXTR PAH PC PDIA2 PDLIM4 PECAM1 PIEZO1 PIK3R1 PLA2G6 PLCG2 POMC PPIA PRDX1 PRDX5 PRKCZ PRKG1 PSEN1 PTGIS PTK2 PTS PXN RAF1 RPA1 RPTOR RXRA SCN4A SDHA SDHAF1 SERPINE1 SESN2 SLC17A5 SLC1A3 SLC6A3 SLC8A1 SMAD3 SRXN1 SST STK25 STUB1 SUOX TERT TLR4 TPO TRAF2 TTN TXNRD2 UQCRQ VARS2 VEGFA

Column: Table1.XLSX-Table_S3-Unnamed_3
Genes (17): ALPP CAV1 CDKN1A CREBBP CRHR1 GPT GPX4 KCNH2 MAP2K2 MAPT NOS3 PRKCA PSEN1 PTK2 RAF1 RARA TTN

Column: Table1.XLSX-Table_S4-Unnamed_3
Genes (29): ABCC1 ADM AGT ANK2 BCL2L11 CDKN1A CRHR1 EGR1 FN1 GDF15 IL6 KCNH2 LMNA MAPK13 MAPK8 MAPT NFKB1 NTHL1 POLRMT PPIF PRDX2 PTK2 RAF1 SCN5A SERPINF1 TERT TGFB2 TSFM TTN

Column: Table1.XLSX-Table_S5-Supplementary_Table_S5_SMR_analysis_from_eQTL_to_AF_p_SMR_0_05_and_p_HEIDI_0_01; Table1.XLSX-Table_S5-Unnamed_2
Genes (82): ADH5 AKAP9 AKR1C1 ALB ALDH2 ALDH9A1 ALOX15 AS3MT ASL ATF6 CASP1 CASP7 CD36 CDKN1A CDKN1B CHKA CREB1 DDAH2 DSP DYNLL1 EPHX1 EPRS1 ESR1 ETFA FASTKD2 FKBP4 FLT1 G3BP2 GATC GFER GFM2 GSTM1 GSTM2 HADHA HSP90AA1 HSPA1B IKBKB IL18 KCNH2 MAP3K1 MAPK3 MICB MPO MRPL12 MRPS16 MSR1 MSRA MTFMT MTHFR MTO1 NCF2 NDUFB10 NOS1AP NQO1 NTHL1 OGDH OSGIN1 PON2 PPIA PRDX6 PRKCA PRKD2 PTK2 PXN RAF1 RORA SCARB1 SDHA SDHAF1 SERPINF1 SIRT1 SLC4A1 SMAD3 SQSTM1 TGFB2 THBD THBS1 TNFSF10 TTN TUFM VDR ZFAND1

Column: Table1.XLSX-Table_S6-Unnamed_1; Table1.XLSX-Table_S6-Unnamed_3
Genes (16): ALB ALOX15 CDKN1A DSP ESR1 GFER KCNH2 MAPK3 MICB MPO MRPS16 NDUFB10 NTHL1 PTK2 TNFSF10 TTN

Column: Table1.XLSX-Table_S7-Unnamed_1; Table1.XLSX-Table_S7-Unnamed_3
Genes (15): ACE ADM CDKN1A DNM1L GBA1 JUNB MRPS16 NDUFB10 NTHL1 PPARG PRDX2 PTK2 SDHA TGFB2 TTN

Column: Table1.XLSX-Table_S8-Supplementary_Table_S8_SMR_analysis_from_eQTL_GTEx_v8_atrial_appendage_to_AF_p_SMR_0_05_and_p_HEIDI_0_01; Table1.XLSX-Table_S8-Unnamed_2
Genes (22): ACHE ACOX2 ALDH9A1 ALOX15 APOB C2orf69 C9orf72 CASP9 CASQ2 CRHR2 CYGB CYP2D6 G3BP2 GSTO1 KCNJ5 LYRM4 MIEF2 MRPS16 MTO1 PPARG PRKCA SCP2

Column: Table1.XLSX-Table_S9-Unnamed_1; Table1.XLSX-Table_S9-Unnamed_3
Genes (5): ALOX15 C2orf69 CASQ2 KCNJ5 MRPS16

Column: Table1.XLSX-Table_S11-Unnamed_2
Genes (36): ADH5 AGER AGT ALAD APOH ATF6 BCL2 C2orf69 CCN2 CD36 CXCL8 DDAH1 EDN1 ELN FKBP4 G3BP1 GLO1 GPT GSR HADH HYOU1 IDO1 MAPK3 MICB MSRA NOS3 PARK7 PRDX6 PRKCA PRKG1 SELE STAT3 TGFB1 TGFB2 VARS1 ZFAND1

Column: Table1.XLSX-Table_S13-Unnamed_3
Genes (19): ADM AGER AGRN AGT APOE APOH CD40 FN1 GDF15 GSTO1 HP ICAM1 MAPK8 NFKB1 PGD PLG SERPINF1 THBD TNF

Column: Table1.XLSX-Table_S14-Unnamed_2
Genes (233): ACADS ACADVL ACE ACOX1 ACOX2 ACP1 ADCY5 ADM ADRB1 AGER AGRN AHSP AKR1B1 ALDH3A2 ALOX12 AOX1 APAF1 ARG1 ARG2 ASS1 BAK1 BCL2 BCL2L1 BMP6 CACNA1C CALM3 CARS2 CASP2 CASP7 CAT CAV1 CAV3 CD40 CDKN1A CDKN3 CEBPB CHCHD2 CNR1 COX5A CPOX CPT1A CRAT CRHR1 CRYAA CSF1 CYB5R3 CYP11A1 CYP17A1 CYP1A1 CYP27A1 CYP2D6 CYP2E1 CYP4F2 DAXX DBH DDAH1 DDAH2 DECR1 DHCR24 DNM1L DUSP1 ECHS1 EEF1A1 EGF EGFR EIF2AK2 EIF2AK4 EIF2B5 ELANE ELAVL1 ELN EME2 EPHX2 EPX ERCC6 ESR1 FAAH FAS FASLG FGF2 FKBP5 FLT1 FOXO1 FXN GADD45A GHRL GLRX GPT GPX1 GPX3 GPX4 GPX7 GSTM2 GSTM3 GSTP1 HADHA HMOX2 HSP90AA1 HSP90AB1 HSPA1B HSPA9 IFNG IGF1R IL13 IL1A IL6 INS INSR ITGB1 KCNE1 KCNMA1 KCNQ1 KRAS LEP LMNA LOX LPO LTF MANF MAP2K1 MAP2K7 MAP3K1 MAP3K5 MAP3K7 MAPK11 MAPK12 MAPK13 MAPK8IP1 MAPKAP1 MAPKAPK2 MAPT MCL1 MDH2 MGST1 MICB MMP9 MRPL44 MRPS14 MSR1 MSRB3 MTFMT MTO1 MTOR MTR MYLK NDUFA9 NDUFC2 NDUFS6 NEIL1 NFE2L2 NFKB1 NOA1 NOD2 NPPB NTHL1 OGG1 OSGIN1 OXTR PIEZO1 PIK3R1 PLA2G4A PLAT PLAU POLG POLRMT POMC PON1 POR PPARD PPARGC1A PPOX PRDX1 PRDX2 PRDX3 PRDX5 PRKCD PRKCZ PRKG1 PRNP PSEN1 PTGS1 PTK2B PXN RAC1 RAF1 RARA RPA1 RPS27A RPTOR RXRA RYR1 S100A9 SCN4B SCP2 SDHAF1 SERPINA1 SERPINE1 SERPINF1 SETD2 SLC17A5 SLC22A5 SLC25A4 SMAD3 SNCA SOD3 STIP1 STK24 STK25 STUB1 SUOX SYK TG TGFB1 TH THBS1 TNF TNFRSF1A TNFRSF1B TP53INP1 TPD52 TPO TRAF2 TRPM2 TRPV4 TSFM TTN UCP2 VARS2 VCAM1 VDR VHL VIM XBP1

Column: Table1.XLSX-Table_S14-Unnamed_4; Table1.XLSX-Table_S14-Unnamed_6
Genes (252): AARS2 ABL1 ACADVL ACE ACOX1 ACOX2 ACP1 ADM ADRB1 AGER AGRN AHSP AKR1A1 AKR1B1 ALDH3A2 APAF1 ARG2 ATF6 BAK1 BCL2 BCL2L1 BMP6 CACNA1C CAMK2G CARS2 CASP2 CASP3 CASP7 CASP8 CAT CAV1 CBS CCN2 CCND1 CD40 CEBPB CHCHD2 CLU CNR1 COX5A COX6B1 CPOX CPT1B CRAT CSF1 CTSD CYP11A1 CYP17A1 CYP1B1 CYP27A1 CYP4F2 DAXX DBH DDAH1 DDAH2 DDIT3 DECR1 DHCR24 DUSP1 DYNLL1 DYRK3 ECHS1 EEF1A1 EGF EIF2AK1 EIF2AK4 EIF2B5 ELANE ELAVL1 EME2 EP300 EPHX2 EPX ERCC6 ERN1 ESR1 FANCD2 FAS FGF2 FKBP5 FLT1 FMO4 FOXO1 FXN GADD45A GAPDH GATC GBA1 GCH1 GHRL GLRX GPT GPX1 GPX3 GPX7 GSTM1 GSTM2 GSTM3 GSTO1 HADHB HMOX2 HSP90AA1 HSP90AB1 HSPA1A HSPA1B HSPA4 HSPA9 HSPB1 IFNG IGF1R IKBKB IL1RN IL4 IL6 INSR ITGAM ITGB1 JUNB KCNMA1 KCNQ1 KRAS LEP LOX LTF MANF MAP2K1 MAP2K7 MAP3K1 MAP3K5 MAP3K7 MAPK12 MAPK13 MAPK14 MAPK8IP1 MAPKAP1 MAPKAPK2 MAPT MDH2 MGST1 MICB MMP9 MPO MRPL44 MRPS14 MRPS34 MSR1 MSRB1 MSRB3 MTFMT MTHFR MTO1 MTOR MTR MUC1 MUTYH MYLK NCF1 NDUFA6 NDUFA8 NDUFA9 NDUFB10 NDUFC2 NDUFS6 NDUFS8 NDUFV1 NEIL1 NFE2L2 NFKB1 NOA1 NOD2 NPPA NTHL1 OGG1 OSGIN1 OXTR PIEZO1 PIK3R1 PLA2G4A PLAT PLAU PNPT1 POLG POLR1C POLRMT POMC PON2 POR PPARD PPARGC1A PRDX1 PRDX3 PRDX6 PRKAB1 PRKCD PRKCZ PRKG1 PRNP PSEN1 PTGS1 RAF1 RARA RCAN1 RHOA RPA1 RPS27A RPS6KA5 RPTOR RXRA S100A8 S100A9 SCN4B SCP2 SDHAF1 SERPINA1 SERPINE1 SERPINF1 SETD2 SIRT2 SLC17A5 SLC22A5 SMAD3 SNCA STIP1 STK24 STK25 STUB1 SUOX SYK TARS2 TG TGFB1 THBS1 TIMM22 TNF TP53 TP53INP1 TPD52 TPO TRAF2 TRPM2 TRPV4 TSPO TTN UCP2 VARS1 VARS2 VCAM1 VDR VHL VIM XBP1 YARS2

Column: Table1.XLSX-Table_S15-Unnamed_2
Genes (106): ACADS ACOX2 ACP1 ADCY5 AKR1C1 ALDH2 ALOX5 APAF1 APOB AS3MT BAK1 BCHE C9orf72 CAMK2G CARS2 CASP7 CASP8 CASP9 CASQ2 CAT CD40 CHCHD2 CLU CPT1B CRAT CYB5R3 CYBA CYP11A1 CYP17A1 DAXX DDAH2 DNAH8 EEF1A1 EIF2AK4 EPHX2 EPO FAAH FAS FMO1 FMO2 GCDH GFM1 GHRL GPX3 GPX7 GSTA4 GSTM2 GSTM3 GSTP1 H6PD HMOX2 HRAS HSD17B4 HSF1 HSPA1B IL10 KCNMA1 LONP1 MANF MAP2K1 MAPK11 MAPK12 MAPK13 MCL1 MDH2 MGST1 MICB MTO1 NDUFC2 NOA1 NOS2 NPPA NRF1 PARK7 PDIA2 PIEZO1 PINK1 PLA2G2A PLAU POLRMT PON1 PON2 POR PRDX2 PRDX3 PRKCA PRKD2 PRODH PTK2B PXN QDPR RPA1 SDHA SERPINF1 SLC17A5 SLC25A1 SLC6A4 SNCA SUOX TMEM161A TNFRSF1A UCP2 UCP3 VARS2 VHL ZFAND1

Column: Table1.XLSX-Table_S15-Unnamed_4; Table1.XLSX-Table_S15-Unnamed_6
Genes (92): ACHE ACOX2 ACP1 ADCY5 AKR1C1 ALDH2 ALOX5 APAF1 APOB AS3MT BAK1 BCHE C9orf72 CALR CARS2 CASP7 CASP8 CASP9 CASQ2 CAT CD40 CHCHD2 CPT1B CRAT CYB5R3 CYBA CYP11A1 DDAH2 EIF2AK4 EPHX2 FAAH FAS FMO2 FMO3 FMO4 GATC GFM1 GHRL GLO1 GPX3 GPX7 GSTA4 GSTM1 GSTM2 GSTM3 GSTP1 H6PD HMOX2 HRAS HSD17B4 HSF1 KCNMA1 LONP1 MANF MAP2K1 MAPK12 MAPK13 MAPKAPK2 MGST1 MICB MTO1 NDUFC2 NOA1 NOS2 NPPA NRF1 PARK7 PDIA2 PINK1 PLA2G2A PLAU POLRMT PON1 POR PRKCA PRKD2 PRODH PTK2B QDPR RPA1 SDHA SFXN4 SLC17A5 SLC25A1 SLC6A4 SNCA SUOX TARS2 TMEM161A TNFRSF1A UCP2 ZFAND1
